Paper: PMC4624239
Source: Rummagene, which extracts columns of genes from supplementary tables. Genes are given as human symbols even where the study used another organism, and not in the table's order.

Column: pone.0141487.s006.xlsx-DF-hg19_upstream_gene
Caption: 279 of 303 (~92%) enhancers the hit is located near human-medaka orthologs in medaka (**S1 Table**)  Alignment hits.BlastN alignment hit for the human enhancer on the medaka genome. DF = “double flanked”, SF = “single flanked”, NF = “no flanked”.(XLSX)  Click here for additional data file
Genes (46): IRX5, ZFHX4, CYLD, CLINT1, KCNJ3, WNT8B, ATG4C, LRMDA, TLE3, FTO, HRH4, N4BP1, NBEA, KLHL32, DNAJC19, CCNH, UBR3, POLA1, RNF144A, SLC35B3, DLX1, IRX3, EHBP1, TMEM161B, AAGAB, RPS6KC1, RAB11FIP2, IRX2, ZNF503, SKOR2, ZEB2, SEM1, MAP3K20, ADGRL2, OLA1, FEZF2, KCNH7, ARID1A, FANCL, EVX1, NR2F1, TTC14, ADK, IRX6, SP3, MAB21L1

Column: pone.0141487.s006.xlsx-DF-hg19_downstream_gene
Genes (45): EBF1, CBLN1, UACA, IRX1, IRX5, SP9, SOX2, IRX6, ID2, FAM204A, LRMDA, ARB2A, FIGN, PROX1, DLX6, ARX, FOXD3, KCNMA1, CADPS, DCLK1, MAB21L1, OLA1, TMEM161B, PEX2, SMAD2, ZNF521, MMP2, IRX3, C15orf61, ACVR2A, MEF2C, MMS22L, KAT6B, SALL1, TTLL7, BCL11A, MYO3B, HIBADH, NR4A2, HIF1AN, PIGV, OTX1, DLX2, FXR1, CDCA7

Column: pone.0141487.s006.xlsx-SF-hg19_upstream_gene
Genes (57): NXPH1, PLCL2, MAFB, FIGN, UBE2V2, PEX2, POU2F1, IRX4, ATP9B, SORL1, WWOX, RIC3, JAG1, PBX1, SOX2, OSR1, DERA, ZFPM2, USP25, GSX1, MAF, CNTLN, NFIA, CASZ1, BARHL2, HDAC9, ZFHX4, OTX2, TEAD1, HIC1, LMO3, FOXP4, PBX3, SOX5, SALL1, HAT1, FOXP2, NEUROD6, CRB2, OTP, ELP4, MEIS2, HEY1, HOXC4, TLE4, FZD8, NEUROD2, SP8, CUX2, PRDM16, TFAP2B, CAMKMT, LMO4, AKTIP, PAX2, NEK7, MMS22L

Column: pone.0141487.s006.xlsx-SF-hg19_downstream_gene
Genes (49): LMX1B, MECOM, ZNF423, ZNF703, MLF1, CASZ1, ID1, PBX1, NFE2L3, SOX21, SHH, GBX2, PTCH1, LMO3, TSHZ3, ETV1, FUBP3, ELAVL2, TBX15, CNPY1, ZNF536, AGTR1, ZEB2, TBX20, NR2F1, HMX3, TCF4, FAF1, DLX1, RRAGC, TFEC, BNC2, PRKD1, BRIP1, FIGN, SIM1, C11orf58, SOX11, ZFHX3, EBF3, POU4F1, HHIP, ST18, GLI3, NKX2-2, FOXF1, MEIS2, GPR26, FOXP1
